Paper: PMC12057786
Source: Rummagene, which extracts columns of genes from supplementary tables. Genes are given as human symbols even where the study used another organism, and not in the table's order.

Column: TMDN_10_2499129.nxml-Table_1-Unnamed_0; TMDN_A_2499129_SM2315.docx-1-Sequence
Genes (13): MT-CO3, MT-ND1, MT-ND3, MT-ND4L, MT-CYB, MT-ND5, MT-ND4, MT-ND6, MT-ND2, MT-ATP8, MT-CO1, MT-ATP6, MT-CO2
